Paper: PMC7933180
Source: Rummagene, which extracts columns of genes from supplementary tables. Genes are given as human symbols even where the study used another organism, and not in the table's order.

Column: 41398_2021_Article_1270.nxml--Symbol
Caption: maternal brain regions. Of the 700 maternal genes from Gammie et al.32, we had 4**5**  Comparison of differentially expressed genes at the third trimester of pregnancy associated with PPD with previously reported maternal genes by Gammie et al. 2016ADCY5ASAP2ATP10ABCL2L1CADPSCCDC85BCD200CNTNAP3DAAM2DDAH2DLC1DSCAMDZIP1ENGFBN1FLT1FRAS1FSTL5FXYD1GCNT2GLDCGPR27GPRIN3HIF1AHIST1H1CHIST1H2BKHMGB3HOMER1HPCAL4HSPB1LRRC29MAP3K15MCF2LMERTKNEURL1BNEXNNR1D1NR4A1NSUN3OLIG2PDP1PHLPP2PLCB1PLIN4PLLPPPP1R12BPSDPSPHRAB30RASA3RASGEF1BRFTN1SBK1SERINC2SGSM1SLC2A1SLC38A5SLC4A4SLC4A8SMOXSNRKSOCS3SORCS2TMEM165TNFRSF12ATRIM9ZER1ZFP57ZNF512BZXDB
Genes (69): ADCY5, ASAP2, ATP10A, BCL2L1, CADPS, CCDC85B, CD200, CNTNAP3, DAAM2, DDAH2, DLC1, DSCAM, DZIP1, ENG, FBN1, FLT1, FRAS1, FSTL5, FXYD1, GCNT2, GLDC, GPR27, GPRIN3, H1-2, H2BC12, HIF1A, HMGB3, HOMER1, HPCAL4, HSPB1, MAP3K15, MCF2L, MERTK, NEURL1B, NEXN, NR1D1, NR4A1, NSUN3, OLIG2, PDP1, PHLPP2, PLCB1, PLIN4, PLLP, PPP1R12B, PSD, PSPH, RAB30, RASA3, RASGEF1B, RFTN1, SBK1, SERINC2, SGSM1, SLC2A1, SLC38A5, SLC4A4, SLC4A8, SMOX, SNRK, SOCS3, SORCS2, TMEM165, TNFRSF12A, TRIM9, ZER1, ZFP57, ZNF512B, ZXDB
